Source: Rummagene, which extracts columns of genes from supplementary tables. Genes are given as human symbols even where the study used another organism, and not in the table's order.

Genes (693): ABCB5, ABCC5, ABCD1, ABCF2, ABR, ACACA, ACADS, ACAP3, ADAM30, ADAMTS10, ADAR, ADCK1, ADD1, ADGRG6, ADGRL1, ADISSP, ADRA1B, AGAP1, ALDH1A2, ALX4, AMBRA1, AMER3, ANO10, ANP32A, ANPEP, APBB1, APOOL, ARB2A, ARFGAP2, ARHGAP4, ARHGDIA, ARHGEF10L, ARHGEF18, ARHGEF4, ARID1A, ARK2C, ARPC5, ARRB2, ASB14, ASB16, ASB2, ASB6, ASIC4, ASPH, ASPNAT, ATCAY, ATG13, ATG4D, ATN1, ATP10B, ATP11B, ATP11C, ATP2A3, ATP6V0D1, ATP6V1E1, ATP6V1G2, ATP8B2, ATXN7L3, AWAT1, B3GNT7, B4GALNT1, B4GALT3, BACH2, BAHCC1, BAIAP2, BAP1, BBS5, BCAN, BCORL1, BEND3, BGN, BICDL1, BMF, BMP8B, BSPRY, BTBD9, C1QTNF6, CACNA1C, CACNA1S, CACNA2D2, CACNG3, CACTIN, CADM3, CALM3, CALML5, CALN1, CAMKK1, CAPN15, CASKIN2, CASP2, CASTOR2, CBFA2T3, CBX6, CC2D1A, CCDC28B, CCDC33, CCDC68, CCDC85C, CCL22, CCNF, CD1C, CD209, CD276, CD44, CDC20B, CDC42, CDC42SE1, CDH19, CDH5, CDK5R2, CDKN1A, CDPF1, CDSN, CEBPB, CECR2, CELF5, CELSR2, CELSR3, CEND1, CENPP, CEP44, CERS1, CETN1, CHD3, CHIT1, CHL1, CHRND, CHST3, CIC, CIMAP1C, CINP, CLCN4, CLCN7, CLDN15, CLDN23, CLEC7A, CLIP2, CLTB, CMKLR1, CNBP, CNTN2, COL1A1, COL4A6, COPS7B, CORO2B, CPEB1, CPLX2, CPSF4, CPTP, CREBZF, CRHR2, CRIP3, CSF1, CSMD2, CTDSP1, CTDSP2, CTNND2, CXCL16, CYP4F22, DAB2IP, DAP, DCUN1D3, DDIT4, DDX46, DDX54, DDX6, DGKE, DIAPH1, DIDO1, DISC1, DISP3, DIXDC1, DLGAP3, DLK1, DMTN, DMWD, DNALI1, DOCK3, DOLPP1, DPF1, DTNA, DUSP8, DVL1, DVL3, DYRK1A, DYRK1B, ECEL1, EEIG1, EFNB2, EFR3B, EGFL7, EGFR, EIF4A1, ELF4, ELFN2, ELN, EMP2, ENC1, ENTREP2, EPG5, EPHB3, EPHB4, ERC1, ERCC6L2, ERI3, ESRRB, EVA1C, EVC, F8A1, FAM114A2, FAM219A, FAM222A, FAM222B, FAP, FBXL16, FGFR3, FIGNL2, FKBP4, FKRP, FMNL3, FMR1NB, FOSB, FOSL2, FOXI2, FOXK1, FOXM1, FOXP4, FRAT1, FRMD3, FRMPD3, G3BP2, GAB4, GABRR2, GANC, GCM1, GDF11, GHDC, GK5, GLP1R, GLYCTK, GNA12, GNAI2, GOLGA4, GOLGA7B, GPATCH8, GPC6, GPR173, GRHL2, GRM1, GRM4, GSS, GVQW3, GYS1, H6PD, HAP1, HAPLN3, HCN4, HDDC3, HDGF, HEMK1, HERPUD1, HES7, HIC2, HID1, HNRNPUL1, HOXB9, HRH2, HSPA12A, HSPA1L, HTR3A, HTT, HVCN1, ICOSLG, IDH2, IER5L, IGSF8, IL17A, IL24, IMP4, IMPDH1, INKA2, INO80, INO80D, IQGAP3, IQSEC1, IQSEC3, IRF1, IRF2BP1, ITGA5, ITSN1, JAG2, JPH1, JUP, KASH5, KAT6A, KCNAB2, KCNC1, KCNC4, KCNIP3, KCTD15, KDM5B, KDM6B, KEAP1, KHDC1L, KLC2, KLF1, KLHDC7B, KLHL29, KLHL3, KLK4, KLK9, KMT2B, KREMEN1, KRT77, KRT82, KRTAP2-2, KRTAP5-9, KSR2, KYAT1, LARGE2, LASP1, LATS1, LDB1, LGI3, LHX3, LHX6, LIMK1, LIMK2, LMF1, LMNB2, LMTK1, LNPK, LOC730098, LRRC27, LRRC47, LY6D, LYNX1, LZTS3, MAFF, MAP1LC3A, MAP3K9, MAP7D1, MAPK4, MAPKAPK3, MAPKBP1, MARK2, MAVS, MCRIP1, MED10, MED28, MEF2D, MEIOSIN, METTL21A, METTL27, MFGE8, MFSD12, MGAT3, MICALL1, MICOS10, MKNK2, MKRN2, MLEC, MLLT1, MLPH, MLST8, MLX, MMP14, MN1, MNT, MORC2, MPP1, MPV17, MRAS, MRC2, MRFAP1L1, MRPS5, MSL2, MSTN, MTCL2, MTR, MUL1, MYBL2, MYMX, MYO1D, MYRF, MYT1L, N4BP3, NAALADL1, NACC1, NAGPA, NAT16, NAV1, NCKIPSD, NCS1, NECTIN1, NEURL1B, NEXMIF, NFATC2, NFIB, NFIC, NFIX, NGF, NGFR, NIT1, NKX3-2, NMNAT2, NNAT, NOS1AP, NPM2, NRSN2, NSL1, NTN1, NUDC, NUMBL, OBSL1, ODC1, OLFML2B, OPA3, OSCAR, OTUB2, OTUD5, PA2G4, PACS1, PAK3, PALM, PAPPA2, PAQR8, PAX2, PAX9, PBX2, PCBP3, PCIF1, PDAP1, PDCD1, PDGFRB, PDK2, PDPK1, PDXP, PEDS1, PER1, PERM1, PEX26, PFAS, PGRMC2, PHAF1, PHF24, PHOSPHO1, PIP5K1C, PISD, PITPNM2, PKIA, PLA2G6, PLBD2, PLCB1, PLEKHG4B, PLEKHM1, PLEKHO1, PML, PNKD, PPAN-P2RY11, PPARD, PPIB, PRAF2, PRG2, PRICKLE3, PRKACA, PRKCQ, PRM2, PRPH2, PRR12, PRR23E, PRR35, PRX, PSME3, PTGFR, PTK2B, PVALB, PYCR2, PYGB, R3HDM4, RAB40C, RAB5B, RAB6B, RAB8A, RAB9B, RAC2, RAD9B, RANBP1, RAP2B, RASAL2, RASL10B, RBBP4, RBFOX2, RBM5, RCC1, RCC1L, RELL2, REN, REXO1, RFFL, RGMA, RIMS4, RLIM, RNF187, RNF24, RNF43, RNPEPL1, ROR2, RPRM, RPS6KA4, RPUSD1, RTEL1, RTL10, RTP1, S100A16, S1PR1, SAMD4B, SAP30BP, SBK1, SCAF1, SCAMP5, SCN1A, SCN4A, SCN5A, SCN7A, SDK1, SDR16C5, SELENON, SELL, SEMA4F, SEPTIN6, SEPTIN9, SERPINB12, SERPIND1, SEZ6L2, SGSM1, SH3PXD2A, SHANK1, SHANK2, SHANK3, SHISAL1, SLC11A2, SLC17A4, SLC20A2, SLC23A2, SLC38A3, SLC38A7, SLC43A2, SLC44A2, SLC48A1, SLC4A2, SLC4A3, SLC52A3, SLC5A6, SLC6A9, SLC8A3, SLC9A1, SLFNL1, SMARCC2, SMG6, SMIM3, SMOX, SNED1, SNPH, SNX19, SOX12, SP6, SP8, SPATA2, SPIN1, SPMIP1, SPOCK2, SPPL3, SPRED3, SPRY4, SQSTM1, SRC, SREBF2, SRF, SRM, SRMS, SSC4D, SSNA1, SSX2, SSX2B, ST6GALNAC6, ST8SIA2, ST8SIA3, STAT5A, STING1, STK24, STK32B, STK39, STK40, STRIP2, STRN4, STUM, STX2, SUFU, SUPT3H, SYDE2, SYNGAP1, SYNGR3, SYP, TAF1C, TANC2, TBC1D16, TBX6, TCAIM, TCL1B, TCP1, TEAD2, TEC, TECR, TEF, TENT5D, TFDP2, TFE3, TFEB, THBS3, THEM4, THY1, TIPE1, TLN2, TLNRD1, TMBIM6, TMEM134, TMEM150A, TMEM183A, TMEM184B, TMEM187, TMEM201, TMEM229B, TMEM25, TMEM41A, TMEM68, TMUB1, TNIK, TP73, TPCN1, TRABD2B, TRIM11, TRIM14, TRIM26, TRIM5, TRIM65, TRPM2, TSPAN11, TSPAN18, TSPAN3, TSPYL2, TSPYL6, TTC28, TYRO3, UBA52, UBE2L3, UBE2O, UBR2, USF2, USP2, VENTX, VGF, VSX1, VSX2, WASF2, WDR41, WDR5, WFIKKN2, WIPF2, WNT3, WNT3A, WNT9B, XBP1, YPEL4, YY1AP1, ZBTB4, ZBTB46, ZC3H7B, ZDHHC6, ZFPL1, ZMYM4, ZNF177, ZNF316, ZNF341, ZNF500, ZNF559-ZNF177, ZNF608, ZNF609, ZNF704, ZNF84, ZNF853, ZNF865, ZNRF1
Column: Supplementary_file_1.xlsx-miR-423-5p-miRDB

Genes (222): ABCA9, ACHE, ADISSP, AGAP2, AJUBA, AK1, AMBRA1, ANGPTL2, ANKRD52, AP2M1, APOOL, ARB2A, ARK2C, ASB14, ASB6, ATG13, ATP8B2, ATXN7L3, AZGP1, BAP1, BAZ2A, BCAS3, BMP8A, BMPR2, CADM3, CASP2, CBX5, CCDC9B, CDC42SE1, CELSR2, CHRM3, CNBP, CNTN2, CREBZF, CRTC2, CTDNEP1, CYP4F22, CYTH2, DAAM2, DBP, DCUN1D3, DDX6, DERL3, DLGAP3, DLGAP4, DOLPP1, DVL3, DYRK1B, EFNA3, EIF4A1, ELAVL3, ELOVL3, ENGASE, ERBB2, ERF, EVX1, FAM168A, FAM222B, FBRS, FBXL16, FKBP4, FKBP5, FLNB, FMNL3, FOSL2, FOXP4, G3BP1, GAL3ST4, GDF11, GK5, GLIPR2, GLP1R, GLYR1, GMPPB, GRHL2, GRM1, GRM4, GRWD1, H3C11, HM13, HNRNPUL1, IDH2, IGF2BP1, INO80, KAT7, KCNC3, KCNK5, KDM2A, KLC2, KLHL26, KLHL3, LHX6, MAMSTR, MAP3K3, MAP7D1, MARK2, MARK4, MED16, MED22, METRN, METTL27, MFAP2, MGLL, MKS1, MPRIP, MYBL2, MYO1D, MYO9B, N4BP3, NAALADL1, NACC1, NAGPA, NAV1, NBEAL2, NDST1, NFAM1, NFATC4, NFIX, NGF, NGFR, NKIRAS2, NMNAT2, NNAT, NPTXR, NRXN2, NTN1, NUCB1, NUMBL, ODC1, ONECUT3, OTUD7B, PA2G4, PAK3, PAOX, PBX2, PCYOX1, PDAP1, PDE1B, PER1, PEX16, PITPNM2, PKIA, PLCB1, PRKACA, RAB5B, RABIF, RAD23A, RASAL2, RASL10B, RFFL, RIMS4, RNF19B, RNF43, RNF5, RNPEPL1, RPRM, RTL8A, RTL8B, RTL8C, S1PR1, SHANK3, SHLD1, SLC20A2, SLC24A4, SLCO2A1, SMARCC2, SMARCD1, SMG6, SMIM3, SNPH, SOX12, SPRED3, SRM, SRRD, SRRM3, SRRM4, STK24, STK32B, SUPT6H, SYCN, SYP, TBC1D16, TCF23, TEF, TGFBR3, THBS3, THRA, THTPA, TMEM120B, TMEM41A, TMUB2, TNRC6B, TOM1, TPCN1, TRIM41, TRIOBP, TRNP1, TSPAN3, TSPYL2, TYRO3, U2AF2, UBALD1, UBE2R2, UQCC1, URM1, USF2, VEZF1, VGF, VPS37D, WIPF2, WNT9B, WT1, WWC1, YIF1A, ZBTB7B, ZDHHC5, ZMAT3, ZMYM4, ZNF608, ZNF609, ZNF772, ZNF787
Column: Supplementary_file_1.xlsx-miR-423-5p-TargetScan

Genes (106): ADISSP, AMBRA1, APOOL, ARB2A, ARK2C, ASB14, ASB6, ATG13, ATP8B2, ATXN7L3, BAP1, CADM3, CASP2, CDC42SE1, CELSR2, CNBP, CNTN2, CREBZF, CYP4F22, DCUN1D3, DDX6, DLGAP3, DOLPP1, DVL3, DYRK1B, EIF4A1, FAM222B, FBXL16, FKBP4, FMNL3, FOSL2, FOXP4, GDF11, GK5, GLP1R, GRHL2, GRM1, GRM4, HNRNPUL1, IDH2, INO80, KLC2, KLHL3, LHX6, MAP7D1, MARK2, MYBL2, MYO1D, N4BP3, NAALADL1, NACC1, NAGPA, NAV1, NFIX, NGF, NGFR, NMNAT2, NNAT, NTN1, NUMBL, ODC1, PA2G4, PAK3, PBX2, PDAP1, PER1, PITPNM2, PKIA, PLCB1, PRKACA, RAB5B, RASAL2, RASL10B, RFFL, RIMS4, RNF43, RNPEPL1, RPRM, S1PR1, SHANK3, SLC20A2, SMARCC2, SMG6, SMIM3, SNPH, SOX12, SPRED3, SRM, STK24, STK32B, SYP, TBC1D16, TEF, THBS3, TMEM41A, TPCN1, TSPAN3, TSPYL2, TYRO3, USF2, VGF, WIPF2, WNT9B, ZMYM4, ZNF608, ZNF609
Column: Supplementary_file_1.xlsx-miR-423-5p-overlapping_target_genes

Genes (983): AADACL3, ABCG4, ABHD13, ACOX1, ACTC1, ADAM10, ADAM19, ADAM23, ADAMTS3, ADAMTSL1, ADAMTSL3, ADCY3, ADGRA2, ADGRB3, ADM, ADO, ADRB1, AFAP1, AFF1, AFF3, AFF4, AGGF1, AGO3, AGPS, AHCYL1, AIDA, AIFM1, ALKAL2, ANGPTL2, ANKIB1, ANKRD12, ANKRD13C, ANKRD28, ANKRD44, ANO8, ANP32E, APBB2, APH1B, APOBEC3F, APOL6, APPL1, AQP8, ARF1, ARFGEF1, ARFGEF2, ARHGAP24, ARHGAP29, ARHGEF17, ARID1B, ARK2N, ARMC1, ARPC2, ARPP19, ARRDC3, ARRDC4, ASB5, ASB7, ASPH, ASPN, ATG14, ATL3, ATOSA, ATP2A2, ATP2B4, ATP6V1B2, ATP7A, ATP8B1, ATRX, ATXN1, ATXN1L, ATXN3, ATXN7, AURKA, AXDND1, AXL, AZIN1, B3GALT2, BAHCC1, BAZ2B, BCAT1, BCAT2, BCL11A, BCL11B, BCL2L11, BCL9, BLTP1, BMPR2, BPHL, BRMS1L, BSDC1, BSN, BTG1, BTG2, BTLA, C11orf24, C19orf12, C21orf91, C2CD4C, C2orf69, C5orf24, C5orf63, C6orf62, C7orf25, C8orf44-SGK3, CABLES2, CABS1, CACNA1I, CADM2, CALN1, CAMK2A, CASD1, CAVIN2, CBFA2T3, CBLN4, CCDC186, CCDC89, CCNC, CCNE2, CCNJL, CCR9, CCSER2, CCT6A, CD2AP, CD69, CDC42, CDC42BPA, CDCA7L, CDH10, CDK16, CDKL4, CDKL5, CDKN1C, CELF2, CEP135, CEP350, CEP41, CES5A, CFAP263, CHCHD10, CHD9, CHIA, CHKA, CHM, CHMP7, CHRM5, CHST1, CHST7, CHSY3, CIC, CIDEA, CLCN5, CLDN11, CLEC16A, CLEC3A, CLTA, CNDP1, CNEP1R1, CNIH1, CNOT4, CNOT6, CNTN4, COG3, COL11A1, COL12A1, COL19A1, COL1A2, COL27A1, COL5A1, COX20, CPEB1, CPEB2, CPEB3, CPEB4, CPLX1, CPNE8, CREB3L2, CRHBP, CSMD1, CSMD3, CTTNBP2, CUL3, CUX1, CXADR, CXCL5, CXXC4, CXXC5, DAAM1, DAB2IP, DACT1, DBT, DCAF6, DCLK2, DCP1A, DCX, DDIT4, DDX3X, DDX3Y, DENND1B, DENND4B, DESI1, DKK3, DMXL1, DNAAF9, DNAJB12, DNAJB9, DNAJC27, DNAJC30, DOCK5, DOCK9, DOK5, DPF3, DPP10, DPY19L4, DPY30, DSC2, DSCAML1, DSTYK, DTX2, DUS2, DUSP1, DUSP10, DUSP5, DUSP6, DYNLT3, DYRK2, E2F3, EDAR, EDEM1, EDEM3, EFNB3, EFR3A, EFR3B, EGR2, EID2B, EIF4G2, EIF5, EIF5B, ELK4, ELOA, ELOVL4, ELOVL6, EMB, EN2, ENTPD1, EOMES, EPC2, EPG5, EPHA8, EPS8, ERBIN, ERC2, ERGIC2, ESRP1, EVI5, EXOC5, EZH2, FAAH2, FAM110B, FAM110C, FAM117B, FAM133B, FAM135A, FAM13B, FAM20C, FAM24A, FAM47E-STBD1, FAM81A, FAR1, FARP1, FASLG, FBN1, FBN2, FBXO28, FBXO33, FBXW7, FCHO2, FDX2, FECH, FGF2, FHIP1B, FHIP2A, FHL2, FHL3, FKBP1A, FMN2, FMR1, FNBP4, FNDC3B, FNIP1, FNIP2, FOSL2, FOXG1, FOXN2, FOXN3, FOXP1, FRMPD3, FRS2, FRY, FRYL, FSTL1, FUNDC1, FXR1, FZD10, G3BP2, GAA, GALNT7, GAP43, GAS2L3, GATA2, GATA6, GATAD2B, GDF11, GEMIN2, GFPT2, GHSR, GID4, GIGYF2, GIT2, GLCE, GLRA1, GLYR1, GNAQ, GNB3, GNPDA2, GOLGA1, GOLGA3, GOLGA4, GOLGA7, GOLGA8A, GOLGA8B, GOLGA8J, GOLGA8M, GOLGA8O, GOLGA8R, GPBP1L1, GPC6, GPM6A, GPR137C, GPR158, GPR180, GRAMD1B, GRAMD2B, GRHL1, GRIA1, GRIA3, GRID2, GRIP2, GRK5, GRM7, GTF2A1, HAND1, HAND2, HAPSTR1, HAS2, HAS3, HBS1L, HCN2, HDAC2, HDAC9, HECW1, HERC2, HERPUD2, HES2, HIPK1, HIPK3, HIVEP1, HMBOX1, HNF1B, HNMT, HNRNPU, HOXD10, HPS6, HS3ST5, HYCC2, IBSP, IBTK, IDH1, IFIT2, IGF2BP3, IKZF1, IKZF2, IL33R, IL36B, IL6ST, IMPA2, INAFM1, ING2, INSIG1, IPO5, IQGAP2, IRS2, ITGA5, ITGA6, ITGA8, ITGAV, ITM2B, ITPR1, ITPRID2, JARID2, JMY, JOSD1, JPH2, JRKL, KALRN, KAT2B, KBTBD8, KCNA1, KCNC4, KCND2, KCNJ3, KCNK10, KCNK3, KCNN3, KCTD2, KIAA0825, KIF3B, KIF5B, KIF5C, KIFBP, KLF12, KLF2, KLF4, KLF5, KLF6, KLF8, KLHDC10, KLHL11, KLHL14, KLHL15, KLHL21, KLHL29, KLRF1, KMT2E, KMT5B, KRT1, LAMP2, LATS1, LATS2, LDLRAD4, LGI2, LHFPL2, LIMCH1, LIN28A, LIN54, LMBR1L, LMO2, LONRF3, LPIN1, LPP, LRATD1, LRCH1, LRP1B, LRRC1, LRRC20, LRRC38, LRRC4, LRRC8D, LSAMP, LUZP1, LYST, MACIR, MAFK, MAGEC2, MAN1A1, MAN2A1, MAP1B, MAP2K4, MAP3K20, MAP7D3, MAPK8, MARCHF4, MARCHF6, MARCHF8, MARK1, MAST4, MBNL3, MBOAT2, MCL1, MCOLN2, ME1, MED19, MEF2D, MFF, MFHAS1, MFN1, MGLL, MGST1, MIA3, MICU1, MIER1, MINAR1, MMAA, MMD, MMP10, MMP16, MOAP1, MOB3A, MORC3, MOSMO, MPP1, MPP7, MRTFB, MS4A2, MSR1, MTDH, MTF1, MTFMT, MTHFD2, MTMR9, MYCBP2, MYH3, MYH9, MYLIP, MYO18A, MYO1B, MYO5A, N4BP2, NAA50, NAGA, NAV3, NCAPH2, NCKAP5, NCOA3, NECAP1, NECTIN1, NEDD4L, NEFH, NEFL, NEFM, NEO1, NETO1, NF2, NFATC2IP, NFIA, NFIB, NFIC, NFIX, NFYB, NFYC, NHERF2, NHLH2, NIPAL1, NIPBL, NKX2-3, NKX2-4, NLK, NOL4L, NOL7, NOTCH1, NOVA1, NOX4, NPAS3, NPC1, NPNT, NR4A3, NRF1, NRG1, NRG4, NRK, NSF, NSG1, NSMAF, NSMF, NUFIP2, NUP43, ODAPH, OPRM1, OSBPL5, OTUD3, OTUD4, OTUD6B, OXSR1, P2RY13, P3H3, P3R3URF-PIK3R3, PAIP1, PALLD, PALM2AKAP2, PANK1, PANK3, PAPOLA, PAPOLB, PAPSS2, PAX3, PAX9, PAXBP1, PAXIP1, PBLD, PCDH11X, PCDH11Y, PCDH7, PCDH9, PCGF3, PCK1, PCMTD1, PCOLCE2, PCTP, PCYT1B, PDE10A, PDE1A, PDS5A, PDS5B, PDXDC1, PDZD2, PDZD8, PEAK1, PEPD, PER2, PEX5L, PFKFB4, PFN2, PGAM1, PGBD2, PHF3, PHLDA1, PHLPP2, PHTF2, PIAS1, PIAS4, PIK3AP1, PIK3CA, PIK3CB, PIK3R1, PIK3R3, PIKFYVE, PIP4K2C, PIP5K1C, PITPNA, PITPNC1, PITPNM2, PKDCC, PLCL2, PLD1, PLEKHA1, PLEKHB2, PLEKHG3, PLEKHM1, PLGLB1, PLGLB2, PLXDC2, PNISR, POLK, PPARGC1B, PPCS, PPP1R12A, PPP1R12C, PPP1R1C, PPP1R37, PPP1R3A, PPP1R9A, PRAMEF1, PRDM13, PRDM15, PRDX5, PRKAR2B, PRKCE, PRRC2B, PRSS12, PSMD14, PTAFR, PTAR1, PTEN, PTF1A, PTGER4, PTGES2, PTGFR, PTK2, PTPN14, PTPRD, PTPRJ, PTPRK, PTPRO, PUS7, QKI, QSER1, RAB14, RAB23, RAB3C, RAB8B, RABGAP1L, RAD21, RANBP9, RAP1A, RAP1B, RAP2C, RAPGEF3, RASSF3, RBFOX2, RBL2, RBM27, RBM47, RBPJ, RBPMS2, REST, REV3L, REXO1, RFX1, RFX7, RGL1, RGS17, RGS3, RGS7BP, RHPN2, RIC1, RIF1, RIMBP2, RIMS2, RNF11, RNF141, RNF157, RNF180, RNF217, RNF38, RNF4, RNF44, ROBO1, ROBO2, RORA, RPL15, RPL22L1, RPL37, RPL9, RPS6KA4, RPS6KB1, RRBP1, RRN3, RSBN1, RSRC1, RUNX1T1, RYR3, S1PR1, SAR1B, SATB2, SBNO1, SCAF11, SCAI, SCN3A, SCN8A, SCRG1, SCUBE3, SEC24A, SEC24C, SEC31B, SEL1L3, SELENOT, SEMA3A, SEMA6D, SENP6, SERINC5, SERTAD2, SERTAD3, SESN3, SESTD1, SETD5, SETD7, SFMBT2, SFXN1, SGK1, SGK3, SGPP1, SH3D19, SH3PXD2A, SHOX, SIK1, SIM2, SIRT6, SKI, SLC10A7, SLC11A2, SLC12A2, SLC12A5, SLC17A6, SLC1A2, SLC24A3, SLC25A16, SLC25A32, SLC25A36, SLC30A7, SLC32A1, SLC37A3, SLC38A11, SLC38A2, SLC39A12, SLC39A6, SLC39A8, SLC45A4, SLC4A10, SLC4A7, SLC4A8, SLC52A1, SLC5A12, SLC5A7, SLC6A1, SLC6A17, SLC7A11, SLC7A6, SLC9A1, SLC9A2, SLC9A7, SLITRK5, SLX4, SMAD6, SMAD7, SMU1, SMURF1, SNAI1, SNAI2, SNAP47, SNAP91, SNAPC1, SNN, SNX13, SNX2, SOCS5, SOCS6, SORCS3, SORL1, SOSTDC1, SOX11, SOX4, SPHK2, SPMIP1, SPOCK2, SPRR2B, SPRR2E, SPRYD4, SPTBN4, SRPK2, SRPRA, SRSF3, SSBP2, ST6GAL2, STARD13, STEAP2, STEAP4, STK39, STRN, STRN3, STX17, STYX, SV2C, SYN2, SYNDIG1, SYNJ1, SYNPO2, SYT1, SZRD1, TACC2, TAF1, TAFA1, TAGAP, TBC1D12, TBC1D19, TBC1D8, TBL1XR1, TBX3, TCF21, TCFL5, TEAD1, TECPR2, TEF, TENM1, TENT4A, TENT4B, TESK1, TET2, TEX2, TFAP2E, TFDP2, TGIF1, TLR4, TMCC1, TMEM119, TMEM143, TMEM184B, TMEM229A, TMEM255A, TMEM267, TMEM50B, TMEM87A, TMF1, TMSB4Y, TNFRSF13B, TNPO1, TNRC6B, TOB1, TOB2, TOR1AIP2, TP63, TPBGL, TPCN1, TPPP, TRAF3, TRAK2, TRAM2, TRHDE, TRIM33, TRIM36, TRIM44, TRIM6, TRIO, TRIP11, TRIP12, TRIP13, TSC1, TSSK6, TSTD2, TTC14, TTC17, TTC28, TTC9, TULP4, TWF1, TWIST1, TYW2, UBASH3B, UBE2W, UBE2Z, UBXN4, UCHL5, UGP2, ULK1, USF2, USP28, USP36, USP44, USP45, USP9Y, UVRAG, VASH2, VDAC2, VEZF1, VPS4B, VPS54, VSIG10, VWA5B2, WASL, WDFY3, WDR20, WDR81, WWC1, WWP2, XPNPEP3, XRN1, XYLT2, YIPF4, YTHDF3, ZBTB18, ZBTB20, ZBTB46, ZC2HC1A, ZDHHC21, ZDHHC3, ZDHHC5, ZEB2, ZFAND1, ZFC3H1, ZFHX3, ZFHX4, ZFYVE21, ZNF124, ZNF140, ZNF17, ZNF224, ZNF230, ZNF24, ZNF280D, ZNF287, ZNF385B, ZNF385D, ZNF469, ZNF486, ZNF512B, ZNF521, ZNF532, ZNF595, ZNF597, ZNF711, ZNF716, ZNF721, ZNF776, ZNF804A, ZNF827
Column: Supplementary_file_1.xlsx-miR-92a-3p-miRDB

Genes (1031): AARS1, ABHD13, ABI2, ABL2, ACAN, ACOX1, ACTC1, ACTR3, ADAM10, ADAM19, ADAM23, ADAMTS9, ADAMTSL1, ADAMTSL3, ADCY3, ADGRA2, ADGRB3, ADM, ADO, ADRB1, AFF1, AFF3, AFF4, AGGF1, AGO3, AHCYL1, AIDA, AIFM1, AIFM2, AKAP10, ALKAL2, ALPK3, ALX4, ANGPTL2, ANK3, ANKIB1, ANKRD13C, ANKRD44, ANO4, ANO8, ANP32E, AP1AR, AP5M1, APPL1, AQP2, ARF1, ARFGEF1, ARFGEF2, ARHGAP29, ARHGEF10, ARHGEF17, ARID1B, ARID5B, ARK2N, ARL5B, ARMC1, ARPC2, ARPP19, ARRDC3, ARRDC4, ASB7, ASPH, ASPN, ASTN1, ASXL2, ATG14, ATL3, ATMIN, ATOSA, ATP11A, ATP2A2, ATP2B4, ATP6V1B2, ATP7A, ATP8B1, ATRX, ATXN1, ATXN1L, ATXN3, ATXN7, AURKA, AXL, AZIN1, B3GALT2, BACH1, BAK1, BAZ2A, BAZ2B, BCAT2, BCL11B, BCL2L11, BCL9, BICRAL, BLOC1S5, BLTP1, BMP2K, BMP7, BMPR1A, BMPR2, BRMS1L, BSDC1, BSN, BTG2, BTLA, C11orf24, C11orf87, C21orf91, C2CD4C, C2orf69, C5orf24, C6orf62, C8orf44-SGK3, CACNA1C, CACNA1H, CACNA1I, CACNA2D1, CADM2, CALM3, CALN1, CAMK2A, CAND1, CASD1, CASK, CASKIN1, CBFA2T3, CBLN4, CCDC186, CCDC71L, CCNC, CCNE2, CCNJ, CCNJL, CCSER2, CCT6A, CD2AP, CD69, CDC27, CDC42, CDC42BPA, CDC42EP2, CDCA7L, CDH19, CDK16, CDK5R1, CDKN1C, CEBPA, CELF2, CEND1, CENPF, CENPP, CEP350, CEP41, CERK, CFL2, CHCHD10, CHD9, CHGA, CHMP7, CHRM2, CHRM5, CHST1, CHST7, CHSY3, CIC, CILK1, CLDN11, CLEC16A, CLGN, CLIP4, CLK3, CNEP1R1, CNIH1, CNNM4, CNOT2, CNTN4, COG1, COL19A1, COL1A2, COL27A1, COL5A1, COPS2, CPEB1, CPEB2, CPEB3, CPEB4, CPLX1, CPLX2, CRACD, CREB1, CREB3L2, CRTAM, CSMD1, CSMD3, CSRNP3, CTNNBIP1, CTTNBP2, CUL3, CXCL5, CXXC4, CXXC5, DAAM1, DAB2IP, DACT1, DAG1, DBT, DCAF10, DCAF6, DCAF8, DCC, DCHS2, DCLK2, DCP1A, DCX, DDHD2, DDI2, DDIT4, DDX3X, DDX3Y, DENND4B, DENND4C, DESI1, DIRAS1, DKK3, DLG5, DLGAP2, DMP1, DMXL1, DNAAF9, DNAJB12, DNAJB9, DNAJC27, DNAJC30, DNMT3A, DOCK4, DOCK5, DOCK9, DOK5, DPP10, DPP8, DPY30, DRGX, DSC2, DSCAML1, DSTYK, DTX2, DUS2, DUSP1, DUSP10, DUSP5, DUSP6, DYRK2, E2F3, EBAG9, EDEM1, EFR3A, EFR3B, EGR2, EIF1, EIF4G2, EIF5A2, EIF5B, ELFN2, ELK4, ELOA, ELOVL4, ELOVL6, EN2, ENTPD4, ENTPD5, EOMES, EPB41L4A, EPC2, EPG5, EPHA8, EPS8, ERBIN, ERC2, ERGIC2, ESRP1, ESRRG, EVI5, EVX2, EXOC5, EZH2, FAM110B, FAM110C, FAM117B, FAM133B, FAM135A, FAM20C, FAM76B, FAM81A, FAR1, FARP1, FASLG, FBN1, FBN2, FBXL17, FBXO28, FBXO32, FBXO33, FBXO41, FBXW7, FCHO2, FGB, FHIP1B, FHIP2A, FHL2, FHL3, FKBP14, FKBP1A, FMN2, FMR1, FNBP4, FNDC3B, FNIP1, FNIP2, FOSL2, FOXG1, FOXN2, FOXN3, FOXP1, FOXP2, FOXP4, FREM2, FRMPD3, FRS2, FRY, FRYL, FST, FSTL1, FUBP1, FXR1, FZD10, G3BP2, GAA, GABRA3, GALNT7, GAN, GAP43, GAS2L3, GATA2, GATA6, GATAD2B, GCLM, GDF11, GFPT2, GID4, GIGYF2, GIT2, GLCE, GLRA1, GLUL, GLYR1, GNAQ, GNS, GOLGA1, GOLGA3, GOLGA4, GOLGA7, GOLGA8A, GOLGA8B, GOLGA8J, GOLGA8M, GOLGA8O, GOLGA8R, GPATCH8, GPC6, GPM6A, GPR137C, GPR158, GPR173, GPR180, GPRC5A, GRAMD1B, GRAMD2B, GRAMD4, GREB1L, GRHL1, GRIA1, GRID2, GRIK3, GRK5, GRM2, GRM7, GXYLT1, H3-3B, H3-5, HAND1, HAND2, HAPLN1, HAS2, HAS3, HCN2, HDIP1, HECW1, HECW2, HEG1, HERC2, HERC3, HERPUD2, HHIP, HIPK1, HIPK3, HIVEP1, HMGA2, HMX3, HNF1B, HNRNPA0, HNRNPU, HOXB8, HOXC12, HOXC4, HOXC8, HOXD10, HOXD11, HSPE1-MOB4, HYCC2, IBSP, IBTK, IDH1, IGFBP7, IKZF2, IKZF4, IMPA2, INAFM1, ING2, INSIG1, INSL5, INSYN2A, INSYN2B, IPO5, IQGAP2, IRS2, ITGA5, ITGA6, ITGA8, ITGAV, ITM2B, ITPR1, ITPRID2, ITPRIPL2, JADE2, JARID2, JMY, JOSD1, JPH2, KALRN, KAT2B, KAT7, KBTBD8, KCNA1, KCNC4, KCND2, KCNH1, KCNJ3, KCNK10, KCNK3, KCNN3, KDM2A, KIAA1549L, KIF1B, KIF3B, KIF5B, KIFBP, KLF2, KLF3, KLF4, KLF6, KLHDC10, KLHL11, KLHL14, KLHL15, KLHL18, KLHL29, KLHL3, KLHL31, KMT2E, KMT5B, KPNA5, KRT1, LATS2, LBX1, LCOR, LDLRAD4, LHFPL2, LIN28A, LIN54, LMBR1L, LMO2, LMTK1, LONRF3, LPP, LRATD1, LRCH1, LRP1B, LRRC1, LRRC20, LRRC4, LRRC8B, LRRFIP2, LURAP1L, LUZP1, LYST, MACIR, MAFK, MAN2A1, MAP1B, MAP2K4, MAP4K2, MAPK8, MARCHF3, MARCHF4, MARCHF8, MARK1, MAT2B, MBD2, MBNL3, MBOAT2, MCOLN2, MED29, MEF2D, METAP1, MFHAS1, MGLL, MIA3, MIER3, MINAR1, MITF, MLLT10, MMD, MMP16, MOAP1, MOB4, MOCS2, MORC3, MOSMO, MPP1, MRPS25, MRS2, MS4A2, MSRB3, MTDH, MTF1, MTF2, MTHFD2, MTMR9, MYCBP2, MYH9, MYLIP, MYLK, MYO18A, MYO1B, MYO5A, MYT1L, N4BP2, NAA15, NAA50, NACC2, NAV3, NBEAL1, NCKAP5, NCOA1, NCOA3, NECAP1, NECTIN1, NEDD4L, NEFH, NEFM, NEGR1, NEO1, NETO1, NEURL1B, NF1, NF2, NFAT5, NFATC2IP, NFIA, NFIB, NFIC, NFIX, NFYB, NHLH2, NIPAL1, NIPBL, NKPD1, NKX2-3, NKX2-4, NLK, NOL4L, NOL7, NOMO1, NOMO2, NOTCH1, NOVA1, NOVA2, NPAS3, NPC1, NPNT, NPTN, NR4A3, NRAS, NRF1, NRG1, NRK, NSD3, NSF, NSG1, NSMAF, NSMF, NUCKS1, NUDCD3, NUFIP2, NUP43, NUTF2, NXPE3, OAZ3, OSBPL5, OSER1, OTUD3, OTUD4, OXSR1, P3H3, PAFAH1B1, PAIP1, PALLD, PALM2AKAP2, PANK3, PAPOLA, PARP8, PAWR, PAX3, PAX5, PAX9, PAXBP1, PCDH1, PCDH10, PCDH11X, PCDH11Y, PCDH20, PCDH7, PCGF3, PCMTD1, PCOLCE2, PDCD6IP, PDE10A, PDE3B, PDE8A, PDHB, PDP2, PDS5A, PDS5B, PDXDC1, PDZD2, PDZD8, PEAK1, PER2, PEX3, PEX5L, PGAM1, PHF3, PHLDA1, PHLPP2, PHTF2, PIAS4, PIK3AP1, PIK3CA, PIK3CB, PIK3R3, PIKFYVE, PIP4K2C, PIP5K1C, PITPNA, PITPNC1, PITPNM2, PKDCC, PLD1, PLEKHA1, PLEKHA6, PLEKHB2, PLEKHG3, PLEKHM1, PLPP3, PLXDC2, PMEPA1, PNISR, POFUT2, POFUT4, POLK, PPARGC1B, PPCS, PPIP5K2, PPM1H, PPP1R12A, PPP1R12C, PPP1R37, PPP1R3D, PPP1R9A, PPP6C, PRDM13, PRDM15, PRDM16, PRKAA2, PRKAB2, PRKAR1B, PRKAR2B, PRKCE, PROX1, PRPF40A, PRRC2B, PRSS12, PSMD14, PTAR1, PTEN, PTF1A, PTGER4, PTPRD, PTPRG, PTPRJ, PTPRK, PURG, PWWP2A, QKI, QSER1, RAB14, RAB23, RAB3B, RAB3C, RAB8B, RABGAP1L, RAD21, RAD51D, RAG1, RANBP9, RAP1A, RAP1B, RASAL2, RASSF2, RASSF3, RBFOX1, RBFOX2, RBL2, RBM27, RBM47, RBPJ, RBPMS2, REST, REV3L, REXO1, RFX1, RFX3, RFX7, RGL1, RGS17, RGS3, RHPN2, RIC1, RIMS2, RNF10, RNF11, RNF141, RNF150, RNF157, RNF166, RNF180, RNF38, RNF4, RNF44, ROBO1, ROBO2, RORA, RPL15, RPS6KA4, RPS6KB1, RRBP1, RRN3, RSBN1, RUNX1T1, RYR3, S100A2, S1PR1, SAR1B, SATB2, SBK1, SBNO1, SCN8A, SCRG1, SCUBE3, SDC2, SDC3, SDK1, SEC31B, SEL1L3, SELENOT, SEMA3A, SEMA6D, SERTAD2, SERTAD3, SESN3, SESTD1, SETD1B, SETD5, SETD7, SFMBT2, SFXN1, SGK3, SGPP1, SH3D19, SH3PXD2A, SHOX, SIK1, SIK2, SIM2, SIRPA, SKI, SKOR1, SLC12A2, SLC12A5, SLC16A10, SLC17A6, SLC1A1, SLC24A3, SLC24A4, SLC25A16, SLC25A32, SLC25A36, SLC25A51, SLC2A14, SLC2A3, SLC30A10, SLC30A7, SLC32A1, SLC37A3, SLC38A2, SLC39A6, SLC44A1, SLC45A3, SLC45A4, SLC4A10, SLC4A8, SLC6A1, SLC7A11, SLC9A1, SLC9A2, SLC9A7, SLX4, SMAD6, SMAD7, SMARCA5, SMG1, SMIM14, SMURF1, SNAI1, SNAP91, SNAPC1, SNN, SNX13, SNX2, SNX30, SOBP, SOCS5, SOCS6, SORCS3, SORL1, SOSTDC1, SOX11, SOX4, SP1, SP4, SPHK2, SPOCK2, SPRYD4, SPTBN4, SREK1IP1, SRPK2, SRPRA, SSBP2, SSBP3, ST6GAL2, STAG2, STARD13, STAU2, STK39, STRN, STRN3, STX17, STX7, STYX, SUN1, SYNDIG1, SYNJ1, SYT1, SYT2, TACC2, TAF1, TAFA1, TAGAP, TBC1D12, TBC1D19, TBC1D30, TBC1D8, TBL1XR1, TBX20, TBX3, TCF21, TCF4, TCHP, TEAD1, TECPR2, TEF, TENM1, TENT2, TENT4A, TENT4B, TENT5A, TEX2, TFAP2A, TFAP2E, TFDP2, TGFB2, TGIF1, TMCC1, TMCC3, TMED5, TMEM143, TMEM184B, TMEM200B, TMEM229A, TMEM255A, TMEM50B, TMEM87A, TMF1, TNPO1, TNRC6B, TOB1, TOB2, TOP1, TOR1AIP2, TPBGL, TPCN1, TRAF3, TRAK2, TRAM2, TRHDE, TRIM33, TRIM36, TRIO, TRIP12, TRPC4, TRPM3, TSC1, TSSK6, TTBK2, TTC14, TTC28, TTC9, TTLL7, TTPAL, TUB, TULP4, TWF1, TWIST1, UBASH3B, UBE2G1, UBE2W, UBE2Z, UBR1, UBXN4, UGP2, UNC79, UPF2, USF2, USP28, USP31, USP36, USP44, USP45, UVRAG, VCL, VPS13B, VPS4B, VPS54, VWA5B2, WASL, WDFY3, WDR37, WDR81, WRNIP1, WWC1, WWP2, XKR7, XPR1, XRN1, XYLT2, YIPF4, YWHAZ, ZBTB10, ZBTB18, ZBTB20, ZBTB34, ZBTB40, ZBTB46, ZC2HC1A, ZCCHC2, ZDHHC21, ZDHHC23, ZDHHC3, ZDHHC5, ZEB2, ZFC3H1, ZFHX3, ZFHX4, ZFP91, ZFPM2, ZFYVE21, ZNF148, ZNF287, ZNF385B, ZNF385D, ZNF451, ZNF469, ZNF496, ZNF512B, ZNF521, ZNF532, ZNF597, ZNF652, ZNF654, ZNF804A, ZNF804B, ZNF827
Column: Supplementary_file_1.xlsx-miR-92a-3p-TargetScan

Genes (701): ABHD13, ACOX1, ACTC1, ADAM10, ADAM19, ADAM23, ADAMTSL1, ADAMTSL3, ADCY3, ADM, ADO, ADRB1, AFF1, AFF3, AFF4, AGGF1, AGO3, AHCYL1, AIDA, AIFM1, ANGPTL2, ANKIB1, ANKRD13C, ANKRD44, ANO8, ANP32E, APPL1, ARF1, ARFGEF1, ARFGEF2, ARHGAP29, ARHGEF17, ARID1B, ARK2N, ARMC1, ARPC2, ARPP19, ARRDC3, ARRDC4, ASB7, ASPH, ASPN, ATG14, ATL3, ATOSA, ATP2A2, ATP2B4, ATP6V1B2, ATP7A, ATP8B1, ATRX, ATXN1, ATXN1L, ATXN3, ATXN7, AURKA, AXL, AZIN1, B3GALT2, BAZ2B, BCAT2, BCL11B, BCL2L11, BCL9, BLTP1, BMPR2, BRMS1L, BSDC1, BSN, BTG2, BTLA, C11orf24, C21orf91, C2CD4C, C2orf69, C5orf24, C6orf62, C8orf44-SGK3, CACNA1I, CADM2, CALN1, CAMK2A, CASD1, CBFA2T3, CBLN4, CCNC, CCNE2, CCNJL, CCSER2, CCT6A, CD2AP, CD69, CDC42, CDC42BPA, CDCA7L, CDK16, CDKN1C, CELF2, CEP350, CEP41, CHCHD10, CHD9, CHMP7, CHRM5, CHST1, CHST7, CHSY3, CIC, CLDN11, CLEC16A, CNEP1R1, CNIH1, CNTN4, COL19A1, COL1A2, COL27A1, COL5A1, CPEB1, CPEB2, CPEB3, CPEB4, CPLX1, CREB3L2, CSMD1, CSMD3, CTTNBP2, CUL3, CXCL5, CXXC4, CXXC5, DAAM1, DAB2IP, DACT1, DBT, DCAF6, DCLK2, DCP1A, DCX, DDIT4, DDX3X, DDX3Y, DENND4B, DESI1, DKK3, DMXL1, DNAAF9, DNAJB12, DNAJB9, DNAJC27, DNAJC30, DOCK5, DOCK9, DOK5, DPP10, DPY30, DSC2, DSCAML1, DSTYK, DTX2, DUS2, DUSP1, DUSP10, DUSP5, DUSP6, DYRK2, E2F3, EDEM1, EFR3A, EFR3B, EGR2, EIF4G2, EIF5B, ELK4, ELOVL4, ELOVL6, EN2, EOMES, EPC2, EPG5, EPHA8, EPS8, ERC2, ERGIC2, ESRP1, EVI5, EXOC5, EZH2, FAM110B, FAM110C, FAM117B, FAM133B, FAM135A, FAM20C, FAM81A, FAR1, FARP1, FASLG, FBN1, FBN2, FBXO28, FBXO33, FBXW7, FCHO2, FHIP1B, FHIP2A, FHL2, FHL3, FKBP1A, FMN2, FMR1, FNBP4, FNDC3B, FNIP1, FNIP2, FOSL2, FOXG1, FOXN2, FOXN3, FOXP1, FRMPD3, FRS2, FRY, FRYL, FSTL1, FXR1, FZD10, G3BP2, GAA, GALNT7, GAP43, GAS2L3, GATA2, GATA6, GATAD2B, GDF11, GFPT2, GID4, GIGYF2, GIT2, GLCE, GLRA1, GLYR1, GNAQ, GOLGA1, GOLGA3, GOLGA4, GOLGA7, GOLGA8A, GOLGA8B, GOLGA8J, GOLGA8M, GOLGA8O, GOLGA8R, GPC6, GPM6A, GPR137C, GPR158, GPR180, GRAMD1B, GRHL1, GRIA1, GRID2, GRK5, GRM7, HAND1, HAND2, HAS2, HAS3, HCN2, HECW1, HERC2, HERPUD2, HIPK1, HIPK3, HIVEP1, HNF1B, HNRNPU, HOXD10, HYCC2, IBSP, IBTK, IDH1, IKZF2, IMPA2, ING2, INSIG1, IPO5, IQGAP2, IRS2, ITGA5, ITGA6, ITGA8, ITGAV, ITM2B, ITPR1, JARID2, JMY, JOSD1, JPH2, KALRN, KAT2B, KBTBD8, KCNA1, KCNC4, KCND2, KCNJ3, KCNK10, KCNK3, KCNN3, KIF3B, KIF5B, KLF2, KLF4, KLF6, KLHDC10, KLHL11, KLHL14, KLHL15, KLHL29, KMT2E, KRT1, LATS2, LDLRAD4, LHFPL2, LIN28A, LIN54, LMBR1L, LMO2, LONRF3, LPP, LRATD1, LRCH1, LRP1B, LRRC1, LRRC20, LRRC4, LUZP1, LYST, MACIR, MAFK, MAN2A1, MAP1B, MAP2K4, MAPK8, MARCHF4, MARCHF8, MARK1, MBNL3, MBOAT2, MCOLN2, MEF2D, MFHAS1, MGLL, MIA3, MMD, MMP16, MOAP1, MORC3, MPP1, MS4A2, MTDH, MTF1, MTHFD2, MTMR9, MYCBP2, MYH9, MYLIP, MYO18A, MYO1B, MYO5A, N4BP2, NAA50, NAV3, NCKAP5, NCOA3, NECAP1, NEDD4L, NEFH, NEFM, NEO1, NETO1, NF2, NFATC2IP, NFIA, NFIB, NFIC, NFIX, NFYB, NHLH2, NIPAL1, NIPBL, NKX2-3, NKX2-4, NLK, NOL7, NOTCH1, NOVA1, NPAS3, NPC1, NPNT, NR4A3, NRF1, NRG1, NRK, NSF, NSG1, NSMAF, NSMF, NUFIP2, NUP43, OSBPL5, OTUD3, OTUD4, OXSR1, PAIP1, PALLD, PALM2AKAP2, PANK3, PAPOLA, PAX3, PAX9, PAXBP1, PCDH11X, PCDH11Y, PCDH7, PCGF3, PCMTD1, PCOLCE2, PDE10A, PDS5A, PDS5B, PDXDC1, PDZD2, PDZD8, PEAK1, PER2, PEX5L, PGAM1, PHF3, PHLDA1, PHLPP2, PHTF2, PIAS4, PIK3AP1, PIK3CA, PIK3CB, PIK3R3, PIKFYVE, PIP4K2C, PIP5K1C, PITPNA, PITPNC1, PITPNM2, PKDCC, PLD1, PLEKHA1, PLEKHB2, PLEKHG3, PLEKHM1, PLXDC2, PNISR, POLK, PPARGC1B, PPCS, PPP1R12A, PPP1R12C, PPP1R37, PPP1R9A, PRDM13, PRDM15, PRKAR2B, PRKCE, PRRC2B, PRSS12, PSMD14, PTAR1, PTEN, PTF1A, PTGER4, PTPRD, PTPRJ, PTPRK, QKI, QSER1, RAB14, RAB23, RAB3C, RAB8B, RABGAP1L, RAD21, RANBP9, RAP1A, RAP1B, RASSF3, RBFOX2, RBL2, RBM27, RBM47, RBPJ, RBPMS2, REST, REV3L, REXO1, RFX1, RFX7, RGL1, RGS17, RGS3, RHPN2, RIMS2, RNF11, RNF141, RNF157, RNF180, RNF38, RNF4, RNF44, ROBO1, ROBO2, RORA, RPL15, RPS6KA4, RPS6KB1, RRBP1, RRN3, RSBN1, RUNX1T1, RYR3, S1PR1, SAR1B, SATB2, SBNO1, SCN8A, SCRG1, SCUBE3, SEC31B, SEL1L3, SEMA3A, SEMA6D, SERTAD2, SERTAD3, SESN3, SESTD1, SETD5, SETD7, SFMBT2, SFXN1, SGK3, SGPP1, SH3D19, SH3PXD2A, SHOX, SIK1, SIM2, SKI, SLC12A2, SLC12A5, SLC17A6, SLC24A3, SLC25A16, SLC25A32, SLC25A36, SLC30A7, SLC32A1, SLC37A3, SLC38A2, SLC39A6, SLC45A4, SLC4A10, SLC4A8, SLC6A1, SLC7A11, SLC9A1, SLC9A2, SLC9A7, SLX4, SMAD6, SMAD7, SMURF1, SNAI1, SNAP91, SNAPC1, SNN, SNX13, SNX2, SOCS5, SOCS6, SORCS3, SORL1, SOSTDC1, SOX11, SOX4, SPHK2, SPOCK2, SPRYD4, SPTBN4, SRPK2, SSBP2, ST6GAL2, STARD13, STK39, STRN, STRN3, STX17, STYX, SYNDIG1, SYNJ1, SYT1, TACC2, TAF1, TAFA1, TAGAP, TBC1D12, TBC1D19, TBC1D8, TBL1XR1, TBX3, TCF21, TEAD1, TECPR2, TEF, TENM1, TEX2, TFAP2E, TFDP2, TGIF1, TMCC1, TMEM143, TMEM184B, TMEM229A, TMEM255A, TMEM50B, TMEM87A, TMF1, TNPO1, TNRC6B, TOB1, TOB2, TOR1AIP2, TPBGL, TPCN1, TRAF3, TRAK2, TRAM2, TRHDE, TRIM33, TRIM36, TRIO, TRIP12, TSC1, TSSK6, TTC14, TTC28, TTC9, TULP4, TWF1, TWIST1, UBASH3B, UBE2W, UBE2Z, UBXN4, UGP2, USF2, USP28, USP36, USP44, USP45, UVRAG, VPS4B, VPS54, VWA5B2, WASL, WDFY3, WDR81, WWC1, WWP2, XRN1, XYLT2, YIPF4, ZBTB18, ZBTB20, ZBTB46, ZC2HC1A, ZDHHC21, ZDHHC3, ZDHHC5, ZEB2, ZFC3H1, ZFHX3, ZFHX4, ZFYVE21, ZNF287, ZNF385B, ZNF385D, ZNF469, ZNF512B, ZNF521, ZNF532, ZNF597, ZNF804A, ZNF827
Column: Supplementary_file_1.xlsx-miR-92a-3p-overlapping_target_genes

Paper: PMC12321855
